Paper: PMC8825393
Gene lists read by software from the paper's tables and supplementary files (Rummagene). Names were converted to human gene symbols, whatever the organism studied; row order is not kept.

Column: 10856_2022_Article_6648.nxml--Target_gene
Caption: h [23]. In brief, human cells were lysed by adding RLT buffer (Qiagen) containing **1**  The primer sequences and ordering IDs used for the SYBR Green-based RTqPCRACTBCXCL8TGFB1FGF2PDGFAPDGFCRNASE7COL1A1COL1A3IL1ARevIL6CXCL1GM-CSFVEGFEGFS100A7
Genes (14): IL1A PDGFC COL1A1 CXCL8 EGF ACTB TGFB1 VEGFA RNASE7 PDGFA FGF2 S100A7 CXCL1 IL6
